Paper: PMC11772288
Source: Rummagene, which extracts columns of genes from supplementary tables. Genes are given as human symbols even where the study used another organism, and not in the table's order.

Column: Table5.xlsx-Sheet1-gene_name
Genes (155): ABCC3, ACHE, ADAMTSL4, ADM2, AKR1C1, AKR1C2, ALDH1L2, ANO9, ATF3, AURKA, BACE1, BBC3, BEST1, BICDL1, BIRC3, BNIP5, BOLA2B, CACNA1G, CAPN5, CATSPERG, CCNB1, CDC20, CDKN1A, CDKN2B, CDT1, CHAC1, CHTF18, CLDN2, CMSS1, CNTNAP1, CREB5, CYP1A1, DDC, DEPDC7, DNHD1, DUSP1, DUSP5, DUSP8, EGR1, EHD2, EMP3, ENO2, ETS1, FARSB, FLNC, GCLM, GCNT3, GDF15, GPR137C, GREM1, HAPLN3, HBEGF, HDAC9, HID1, HIVEP2, HMGA2, HMGB3, HOXB8, HSPB8, ID1, IL18, IL6R, INHBE, INPP5J, IRF7, ITGAX, JUND, KIF20A, KIFC2, KLF6, LAMA3, LAMP3, LCAT, LIFR, LIN28B, LYAR, LZTS3, MAB21L3, MAFF, MALL, MAP1A, MAP3K12, MGAM2, MIB2, MICALL2, MITF, MROH1, MRTO4, MYC, MYO15B, MYO7A, NABP1, NDRG4, NEURL3, NFKB2, NME1, NOP16, NOX1, NPIPA9, NPPB, NR4A1, OSGIN1, PCDH7, PCK2, PHF1, PKIB, PLK1, PLXNA3, POLR1G, PPP1R18, PRSS22, PSRC1, PTPRH, PTTG1, RETREG1, RGPD6, RPIA, RRS1, RUVBL1, SAPCD2, SAT1, SCEL, SEMA3B, SIPA1, SLC12A4, SLC1A4, SLC25A29, SLC26A2, SLC2A1, SLC4A11, SLC5A1, SLC6A9, SLC7A11, SLC8B1, SLCO1B1, SMAD1, SQSTM1, TAC3, TBC1D3D, TMEM140, TMEM40, TMPRSS13, TNFRSF12A, TNFRSF9, TP53INP2, TRIB3, TRIM2, TTLL3, TUBA4A, TWNK, TXNRD1, UTP20, VLDLR, VWF, WDR3
